Paper: PMC7792223 (part 2 of 2)
Gene lists read by software from the paper's tables and supplementary files (Rummagene). Names were converted to human gene symbols, whatever the organism studied; row order is not kept.

Column: 12864_2020_7329_MOESM12_ESM.xlsx-Sheet1-Unnamed_2
Caption: In total 3350 unique great tit genes (Additional file **12**)  Additional file 12: Table S5. Genes covered by tissue-general and tissue-general changing DMS, or both
Genes (1730): HEXA, LAMTOR1, GHDC, FANCM, RALY, RASL10B, L3MBTL2, ITGA11, MARCKSL1, TAGLN, SFN, CAMSAP1, TEKT2, TSPEAR, NRARP, DYRK3, FGF17, ZNF687, FTSJ3, ACBD4, PRSS55, MTMR4, ARHGAP39, TMT1A, HOXB13, DROSHA, DTX1, ZDHHC9, GTPBP3, DIP2B, MGMT, DLX4, DRC7, CTSA, NUDT6, WHRN, GAL3ST1, PSMD14, ADAM9, ARR3, SUCO, HS3ST6, G0S2, OBSCN, TGFB3, R3HDML, FKBP11, NDOR1, LRFN5, TP73, TMEM138, FAM171A2, GNAI2, DPP9, DNTTIP1, IGF2BP1, MAPKAP1, UNC93B1, SOX7, RAB11FIP3, CASTOR1, PHPT1, C1QTNF8, IRX6, KIZ, ADD2, PLEKHB1, ARHGEF5, UNCX, HSD17B1, EIF4H, ACAD10, ALPK1, MYO1F, TMEM50B, PPA1, AMHR2, AMH, GCK, CMC2, GJC1, BMP1, ANTKMT, PTH, PPL, GDE1, SLC5A11, RBBP4, RRN3, PAFAH2, PALB2, BCKDK, USP48, ACSF3, YTHDF2, GRB7, SSH1, ACTL6B, ATP2C2, BIN3, VANGL2, LRATD2, RDH8, RCC2, CNGA4, SNRPA1, TRIM45, SF3A2, TXNDC11, WWC1, NCOA3, AKNA, SREBF1, TMEM59L, ADM, LRRTM3, IL1RAP, PSMD3, ABHD15, SLC6A19, KIAA1614, FAM167A, ZNF511, EVI5L, MTMR8, EPB41L1, PRNP, DYNLT3, ARHGAP26, OSBP2, CEND1, KCNT1, UCK1, RPL26L1, CPLX3, SETD4, NAAA, SCN4B, WDR77, TRAF4, CTTNBP2NL, GC, SHROOM3, DLL4, CEP68, DYNLT4, SEMA4B, WNT9A, SDHA, GALK1, NUDC, JMJD1C, H6PD, PLP2, EXOC6, SMARCA4, FAM222A, CD93, ACSBG2, TPX2, FDPS, PES1, FSTL3, OTX1, FERMT2, LOXL2, SLC26A11, DNAAF2, UBTD2, ADGRB2, ADAMTS3, ABTB2, PSKH1, STMN1, ZC3H12D, CLCN7, CHMP7, CREB3L3, IGBP1, DCDC2, SF3A1, GNG7, GALR3, CCNYL1, JADE3, VHL, CPSF7, MACROD2, TLE3, TMX2, PIWIL2, NEK8, CLSTN1, FRAS1, SLC6A8, ANAPC5, SETDB1, FOXN2, HAPLN4, PIM1, RAB7B, STAMBP, DLX6, CCDC137, CRYBA4, PCIF1, TCF15, CFAP206, ARHGAP17, CELF5, HSPB8, ATG7, DDB1, KPNB1, PLEKHA2, FMNL2, RNPEP, BAHCC1, IL12RB1, CCKBR, PCGF1, SLC5A6, PHF2, ADGRG4, EMID1, AMOTL2, TRIP4, NAPB, MPP3, HTR4, GAD1, XPNPEP1, CDK20, FSCN2, WBP1, GNG13, APEX1, HOXA2, LMTK1, CDX2, MYBPH, PIAS1, PIK3R5, SLC60A1, STXBP1, NACAD, RNF157, PORCN, NT5C3B, TMEM39B, SZRD1, RHOA, FGF2, ANP32A, PTCH2, TMEM161B, MESP1, TTF2, SOX13, CRYBA1, CRLF1, CABP7, ERLEC1, CAV3, HOXA7, HCK, DPH1, PTPA, REG4, SDCBP2, MECR, SFXN5, TKFC, ERGIC1, ZC3H6, ESS2, WSCD2, CDH23, CYSTM1, KLF15, CCDC12, NCOA6, CAPZB, SIK3, TRAF3IP3, PREB, DBN1, CARMIL2, CAPN5, PRDM8, XKR7, GNAT1, AP3B2, OTOF, FOXA2, B9D2, AHCYL2, ATXN2, MYOCD, TSPOAP1, NAGLU, RXFP3, SPATA16, CLN6, MSRB1, RHOBTB2, RPS6KL1, SCAP, PTX4, ANPEP, CSMD2, PRKCB, DIRAS1, RGS8, ACACA, SATB1, HOXD4, SLC26A9, MREG, CACNA1B, POLR1B, PCSK7, WDR3, COL18A1, R3HCC1, ANKRD35, LINGO3, EBF1, BTC, CHST1, OPTC, HERPUD2, CHMP6, HOXA3, HMGCS2, FEZF2, KANK1, KCNH5, MLST8, LASP1, GRN, AAAS, SLC22A31, BARHL1, CRYBG2, THRA, AGRN, SYT7, ZPR1, LEKR1, SMIM24, TRIM8, SOX21, BTBD10, TMEM209, ANKRD17, NR2C2AP, BRF2, PDYN, PQBP1, WSB2, PDX1, BTBD18, MRPL1, ARHGEF17, CHAC2, HOXB5, PHF13, BRICD5, OXTR, ZDHHC5, ADPRS, HOXC13, OSBP, STK11, ZRANB3, GATA5, ENTR1, PRSS56, APOBEC2, ANKRD24, RIPOR1, BAK1, KLHL30, MAP7D1, CBX4, INTS3, CALML4, PIEZO1, UBE2C, EDC4, MAMDC4, SASH3, CCDC183, PROM2, S100A13, FOXL2, CACNG3, MEF2A, FOXE3, TMEM258, DEF8, CREB3L1, SLC30A2, MDFI, STAT6, TARS2, PTPRCAP, HDAC6, TIMM44, MED17, KLHL24, DRC4, MRS2, STARD8, TNS2, RAD54L2, ARID5B, NDRG3, SPRY1, FKBP1A, CORO1B, SCN2B, BOLL, PTH1R, SBF2, TRPM8, TSPAN10, TXLNA, TMEM198, CNTN4, WT1, WNT6, PTPRU, NR2E3, APOA4, FGF18, DNAJC28, MBNL2, DNAJC18, ADRA2A, CLRN3, HEY2, CGREF1, PTPRS, ACKR1, FLII, NMBR, CIAO2B, ONECUT2, PIP4P1, CDC42SE1, MORF4L1, COG8, THRAP3, ILKAP, EXOC3L2, ZDHHC23, GLIS2, CNTNAP1, UNC5B, WBP2, CASKIN1, EMX1, ASB12, SLC46A1, RPS6KB2, WDR18, PDZD2, TBX21, GPR75, SNUPN, C1QL1, DLST, ZNF276, SLCO2B1, BSN, HOXB1, KANK3, PSMB4, ZC3H13, PAQR7, FBXO16, TNRC6A, CSF3, SEMA5A, UAP1, LDB2, NKPD1, HOXA4, FANCA, ZBTB16, CLU, ZBTB5, AUNIP, B3GALNT1, SMTNL2, TACC1, SERBP1, CSNK1G2, DAZAP1, PSMC5, LRP1B, NAB2, ZMYND10, RAB26, DHDDS, HSD17B7, ALDH2, KIF13B, YJU2, SBK1, NRF1, RSRP1, TOP2A, ASS1, PKP1, DLX5, OTX2, GTSF1, P2RY4, OMP, HIVEP3, CRTC2, LAMC3, IGFBP4, SLC2A4RG, SMARCD2, SYF2, SYT12, PSMC3IP, IL17B, GIP, PAPPA2, ERCC6L, TMEM214, GAREM2, RASAL2, TMED6, YPEL2, MAPK9, SP7, PTBP1, AFG2A, NRN1, PRR15L, PPT1, CPNE7, CLCNKA, ARID3B, ITGB4, VWCE, RBFOX3, BRINP2, NTN1, APC2, MYRF, TBX2, SLC39A14, BCDIN3D, KSR2, OLFML3, LINGO1, REM1, LZTR1, EIF4G3, BIN2, TRIM37, KLHL21, EFNA4, ASTN1, SLC13A2, SCARA5, RNF26, ARF3, MOB3A, STARD3, SEMA6C, DAZAP2, GAA, SKOR1, ITGA3, SLC12A5, WNK2, LRP1, BMP4, ARHGAP45, CDC42EP4, CNPY3, GPRC5C, BLTP2, BTBD17, TRIM3, ABCA7, JMJD6, SELPLG, PPDPF, PMP22, KCNH4, SMAGP, ENGASE, PITRM1, FXYD2, BAZ2A, DMTN, CELA3B, TCF7L2, ATP5F1B, MED19, MZB1, LMF1, ARHGEF10L, SH3GL1, ECI1, FHIP1B, ERFE, MERTK, SLC25A34, SORBS3, DBNDD1, RCC1L, TNNC2, HM13, SNTA1, POU6F1, PLPPR3, RAB1A, RAB11FIP1, LRRTM4, PARM1, PLEKHM2, FABP3, CERS2, PIGC, FKBP9, RARRES2, HTATIP2, RPL3L, SMG6, APOC3, OSGEP, LIN28A, TMEM234, ENTREP3, PRPF40A, MED24, MYO1C, FRMD6, KXD1, MIEN1, ALPK3, SP1, PAX7, UACA, PTP4A3, NR4A1, RAPGEFL1, OBSL1, TRAF3, MSL1, SH3TC2, NDUFAF8, PMPCA, SIMC1, TMEM222, ZNF423, SDK2, RAPGEF1, RBBP5, AICDA, UBE2F, CNN2, SLC45A4, MIMS2, SCUBE3, CCM2, MAPK8IP3, UBQLN4, LRRFIP1, AGO4, PPP1R9B, XPO6, NRG2, RBPMS2, SCARF2, MYO9A, AQP2, CANT1, STRA6, CYTIP, RHOC, NCAPH, ATG101, SCAF8, PCDH1, NEUROG2, KIAA0513, FZD5, NOS1, SRPX2, ZNF592, MRPL35, NCKAP5L, CD40, ISCU, SGIP1, WARS2, PDLIM7, ASB13, TMLHE, FIGN, ZNRF1, LAMTOR2, ATP6V0A1, TFAP2A, ATP13A2, UBALD2, PAIP2, PPARGC1B, CTXN1, AGPAT1, RAPH1, POLE2, RACK1, FASTK, OVCA2, GALNS, PPP1R42, SCAMP2, SH2D5, RNF223, CCP110, DZANK1, ADRB3, SBNO2, PDPR, RHOV, MRPS35, EEF1A2, PLEKHH3, NKAIN1, ELAPOR1, FBN3, STK35, NBEAL2, MOGS, HK2, HNRNPM, POM121, NOL4L, UBL7, MYO1A, KIF23, RBFOX1, SYCE2, MTMR3, PAX1, ANGPTL4, ANKRD34C, PCDH12, ASXL2, TMEM119, DUSP10, DSCAM, RAI1, PHETA1, ZMAT4, SNX33, CAPZA1, GPR179, GPX2, HPSE2, SFMBT2, NID2, INPP5J, NR1D1, USF3, IDH2, EVA1A, ABHD14A, BCL6, CHST15, CPLX2, VPS4A, RELT, DSTYK, PEX11G, ERBB2, ELMOD2, SMTN, ALDH4A1, KDF1, VTN, JPH3, GNAI3, MAML3, FCSK, CCDC142, FBH1, CANX, ASCC1, SYNPO, LHFPL6, FMNL3, FKBP6, CNPY2, RGS5, SELENOH, CHRND, DNAJC5G, NHERF4, TINAGL1, CERCAM, ERC1, PERM1, TTI2, ZDHHC18, ASIC4, GRHPR, TCF21, HSPA12B, CELA1, FGFRL1, CRTC1, DDR2, YKT6, MLLT1, SEC11A, SIX2, ARAP1, GALE, FARSA, CYRIA, AIP, PAOX, TOPAZ1, KMT2D, ITSN1, SLC4A4, ST3GAL6, COL2A1, CCM2L, CLIC6, LRRC7, CORO7, CERS1, ENTPD1, TGFB1, BAIAP2, ARHGEF37, PRDM16, WWOX, RAB10, FMO1, SYVN1, TTYH2, AOC1, EFNA3, FAM163A, PLK3, EPHB3, CCDC157, ALX4, PPP1R1B, URM1, JAKMIP3, KCND3, CCDC78, SGSM1, AMIGO1, ARID3A, TPD52L1, ROBO2, RFXANK, SULT4A1, SIGLEC1, ABCA13, RPL11, NIPAL4, NIP7, IGSF9B, FGF5, POLR3D, PLEKHG5, SEMA7A, PML, WDR45, TYW2, THUMPD3, TAL1, CACNA1H, NUDT17, SPSB1, FLT3, MYLK2, ZBTB48, HADH, BTBD19, RPS6KA1, C2CD4C, SLC39A11, ITPR3, SELENOM, ADRM1, DNAJC5, APEH, IL23R, PTPN23, MTG1, SNTB2, TUBG1, RNF208, ADGRG6, S100A14, RASSF2, NHSL3, ABCB8, TAOK1, NEUROD2, CCDC85A, TMEM106C, MOXD1, DDX41, SPICE1, TMEM201, SLC17A9, SNRPE, CBX2, PGF, CDKN2C, SPMAP2L, MMP28, RSRC1, MALL, PAX5, ALX3, POU3F2, MST1R, CDH5, SEMA3G, ZHX1, TTC12, EIF4B, ZBTB46, NET1, TCF24, PDF, NOP56, SKIDA1, NF2, RNF2, THBD, KCNJ16, STX3, PPP1R35, APOA1, CHRNG, TRIM29, MED16, FKBP10, PDK2, ABI2, TLX2, NMB, CSNK1A1, HIPK1, NCAM1, FLNC, DDX31, NUP93, SLC66A1, LACTB, CPOX, GNG2, ALKBH5, RUSC1, TERF2, TMEM81, TMCC2, MYOZ3, NGFR, RPS27L, S100A1, RNF215, KLF12, CLSTN2, GLMP, TRIM63, KCNQ4, PIANP, INO80B, SEMA3B, KIF12, SENP1, ARL3, PRRC2C, GDPGP1, TPST2, TOR1AIP2, HMCN2, FGF13, ZBTB47, PHF12, PDE4B, ZNF414, NCLN, TEPSIN, GRK6, CNTFR, PEBP4, KLHL17, CEP131, RNF44, CAMKK2, DAGLA, ATP2B4, EPOP, CCDC40, JAML, GATA1, PCSK4, CHURC1, ABCG4, NEURL2, AMMECR1, UBE2Z, CABP4, CS, HYCC1, NMRK1, UTRN, NCOA5, OSCP1, EN1, SCMH1, IGHMBP2, GLCE, CCDC191, PLP1, TFAP4, WNT1, RALGAPA2, LNX1, PXDN, CBFA2T2, CAMKV, TRIM54, ANKRD16, FKBP8, RAB15, MAN1B1, ADGRA2, GLI1, IMMT, PLCL1, SNX21, ACVR1C, MROH7, FAM168A, APBB1, CMIP, LYPLA2, MDGA2, MYBBP1A, AHNAK, CHST13, EIF3L, HCN3, JUP, PAFAH1B2, MTFR1L, CA4, CCR10, PSME3IP1, ARHGAP35, SAR1A, MGAT4D, NAA40, TM6SF2, ACKR5, RBM22, WFDC1, NSUN5, NOX1, DPYSL5, ATP5F1D, SMPD1, PTTG1IP, HOXA6, PLXNA2, NOTCH2, TBX4, TBC1D10A, CSPG5, HP1BP3, CHEK1, DDN, ENOX2, MIER2, SLIT3, SOX12, PPFIA4, DLGAP2, SEZ6, SHISA6, PLTP, TLCD3A, SVBP, CD3E, CSNK2A1, GPSM1, HOXD3, PRPF6, RPH3A, CLK3, SLC25A1, PKDREJ, ERMN, OSTF1, CASC3, PRR29, BICD2, RNF24, PPP1R37, SH3RF2, MVK, RAP1GAP, CELF6, METTL27, SH2B3, NOX5, SRP72, RAB3GAP1, UCKL1, DOP1B, PLEKHN1, GABARAPL1, FOXJ2, PARP3, DUSP8, NCAN, NOL9, NOC2L, SLC38A3, MRTO4, SPP2, RARB, PTPDC1, CTNNBIP1, COL27A1, TMEM167B, FAAP100, DUSP26, AKAP1, MCMDC2, MEIOB, TLE2, SSTR4, ULK3, GZF1, ETV3, HOXB2, TTC38, USP2, NFYC, ARL4C, CDK10, CRYBB1, NEMP1, PDLIM2, XPNPEP2, MYOG, TNFRSF25, RAB11B, ABI3, SELENOS, LRBA, ACTG1, MRPL38, E4F1, RAMP1, HIC1, BUD13, USP34, GRID2IP, PTPN7, EPB41, ZFHX3, SLC23A1, NCF1, ADAM8, RAB11FIP5, EIF4EBP1, MRPL45, HSD11B1, ATCAY, RPL38, MYO15A, HES1, MAK16, DNMT3A, IRF5, ARHGAP23, PLAAT1, DNM3, MSS51, TGIF2, ADAMTS10, CDH18, GLOD4, GATA4, ABHD11, GPATCH3, LBX2, PBK, MTX1, TAMALIN, TBX5, ATXN1, HR, DBF4B, GNG12, TRIM35, EHBP1, GDAP2, CFAP74, TUBGCP2, CSF3R, PALD1, CSF1, OCSTAMP, WDR70, PLEKHM3, RNF122, MYL10, PITX1, GNMT, DAB2IP, RFC5, DNAJA3, U2AF1, TTC31, CBX8, SEMA4G, IGSF9, CHST3, CIB1, LIME1, FHIP2B, PRKAG1, RNF19B, FAF1, UNC13D, UPF1, ZBTB7A, MLLT6, TMPRSS4, IKBKG, RAD9A, LRRC10B, DNMBP, RBPMS, PEF1, SDHAF2, PGP, NAT10, CLDN3, RBM24, BTBD2, RNF150, ADAM19, RBM46, TNMD, COL1A1, CD276, HDDC3, SART3, BCAS3, PBX3, IL15RA, SEC14L2, PPM1E, HECW1, GDPD5, FUCA1, NLRX1, SLC45A2, OLIG2, CNTN2, ACSS1, ABCC10, ABCA12, PALM, CPNE2, DLX3, APOA5, SIDT2, AGPAT5, PRSS57, HMGCL, DDX42, SLC35D1, HPS3, TIPE1, BLK, CHMP1A, DRG2, TYSND1, MBD5, EIF2S2, PTCRA, NHSL2, TUBA3C, CORO2B, EMC1, GSE1, WNT10A, SAMD10, ISYNA1, GEMIN4, ADGRG1, SLC16A2, ATRAID, SYNC, TNPO1, REEP1, USP19, TNC, ZBTB39, CACNA2D2, NOBOX, COL16A1, TBX3, UBE2QL1, NCOR2, MKNK2, CCDC88A, SIRT1, CFAP70, FLI1, EFNA2, C1QTNF5, PPM1L, DPEP1, GRM4, PRUNE1, GPN2, GATAD2B, KCNA10, TAGLN2, TEK, CHADL, LYSMD4, PTPRE, CBL, CSTF2, PACSIN1, FAF2, GCDH, MAPK4, ARRDC2, TSPAN6, LLGL1, OSBPL7, RXRA, SLC35A2, MRPS15, HOXA5, NF1, DNAJC12, METRN, CORO1C, TM2D2, FBRSL1, SPECC1, TRIM28, TUBAL3, CDH15, TMEM238, RUNX1, C1QB, USP36, UBA52, TENT5B, NRN1L, LRRC14, DYSF, CYGB, CAMK2D, FECH, APP, PHB1, CCDC127, SIRT6, ACAA1, RHBDF2, SPOCK2, RNF213, EMILIN1, LHPP, RPL13, RAB13, SLC4A2, TMBIM6, WIF1, MAPKAPK2, GRAMD1C, FBXL4, VPS9D1, IL12RB2, CDT1, DSCAML1, GIT1, SPATA2L, IGSF21, TSFM, NEXMIF, PCYOX1L, CES2, CAMK2A, BAP1, HRH1, FIBCD1, FEM1B, TUBB3, DUSP23, PRR7, SNPH, DENND2D, FEN1, SRRD, SH3PXD2B, FBXL7, RBM6, TIMP2, KCNJ3, ARHGAP36, WNT2B, CDK5, HTR3A, PAM16, MPZL3, P3H4, DOK3, USP28, PRPH, ESPN, SNAPC4, SDAD1, ANKRD11, GCC1, SLCO4C1, GDF1, NPRL2, SNN, OSGIN2, SPEN, CAP1, MLX, EN2, SMYD3, TASOR2, DLGAP4, MSI2, AMER1, GNGT2, ZNF710, ZDHHC4, AKR7A2, SLC39A3, UBE2D1, ATP6V0E1, EWSR1, MTFP1, BCOR, DGCR2, LSAMP, HCN4, RSL1D1, REXO1, XPR1, GDI2, CHTF18, VASN, RASAL1, RPS15, KCNH2, WNT3A, ADAM11, PHYHIP, ARRDC1, MYDGF, ANKRD54, GPR142, SNX29, NTMT2, NMRK2, TMPRSS13, KIF18B, MAB21L2, GID8, PEX6, STX8, CCDC63, SEZ6L, VPS53, MTCL2, PCSK6, POLR2E, TIMM22, MIDN, G6PD, PLEKHA6, AP3D1, COASY, BMP3, BHLHE40, SAMD12, PITPNM1, DLK2, SYNRG, TBPL1, ITGA2B, ADGRG3, DENND4B, TMPRSS12, EFNB1, SARM1, RPS27, MORC2, SEMA3D, RETREG3, SPRY3, PCBP4, C1QTNF1, PRKAB2, OSBPL2, CUX2, ASIC3, KAT14, LARS1, HSPA12A, SLC41A3, REEP6, HES4, MXRA7, PTGES3, AGAP1, OST4, IKZF3, DQX1, ARAP3, ALPL, SCNN1B, PKDCC, MYT1, LARP4, TMC5, UCN3, MYL3, CARNS1, EDC3, TMEM115, DNAI2, NR1H3, SYTL4, ZBTB17, PROB1, GOLT1A, TSPAN9, CACNA1E, ATG9B, ATP6V1B2, MAX, DENND1A, SLC38A10, LAMA5, AMN, COMP, CLSPN, SDC3, SHISA4, HLX, SVIL, CYFIP2, PHRF1, AGBL5, TMEM82, SLC18A1, DCX, CSK, SIDT1, HAP1, THOC3, LFNG, PMEPA1, SAMD4A, GFRA2, RBBP6, ACOT8, SKAP1, LDHD, CCT3, ASB3, SSBP2, PAN2, GADD45A, NUP155, PATL1, NDUFAB1, SMARCC1, STIL, ADORA2B, KLHDC4, SLC6A7, NUDT18, NECAB3, MYL2, ARHGEF2, PPP1CA, HINFP, FTSJ1, RARA, BCL11A, MAP6, TRAF7, MAP2K2, SLC9A1, SGSH, FAIM2, DCTN1, ZNF652, GDF15, STT3A, PHGDH, HNF4A, DDX52, DNAJC17, SPAG5, FBXO31, SAMD11, SLC44A2, CACNB1, KHK, DDOST, S100A16, RPRD2, TPM1, STX6, NPLOC4, COL8A1, HSPB7, SPDEF, HCRT, VSX2, EXTL1, LIN28B, INCENP, EIF4EBP2, GAS2L2, GJD3, CTNNA3, MOGAT2, EXD3, WDTC1, MIS18BP1, RALYL, TAC3, CLGN, FXYD6, CCDC33, STRIP1, GBA1, MINDY1, CPSF4L, KLHL40, PRELP, SLC12A9, TMIE, PIAS4, CFAP45, CCDC102A, ELP3, JAK1, PARP11, SCD, DOT1L, OPCML, ARL9, MFAP2, POMT1, IFT43, LOXL1, MOV10, CGRRF1, PAX2, ECHS1, TFIP11, MFRP, AATF, EIF1, NFIC, RIN2, GRPEL2, ST3GAL2, ECM1, TBKBP1, NECAP2, SRRM4, DAAM2, EIF3I, HADHA, MACF1, GPR61, IPMK, NCS1, CBARP, ATF1, NR0B2, PHOSPHO1, RNF126, TBR1, LMO1, POMC, B4GALT5, PIN4, THY1, PCBP2, CARNMT1, MEPCE

Column: 12864_2020_7329_MOESM12_ESM.xlsx-Sheet1-Unnamed_3
Caption: In total 3350 unique great tit genes (Additional file **12**)  Additional file 12: Table S5. Genes covered by tissue-general and tissue-general changing DMS, or both
Genes (1013): TOP3A, TMEM106C, HES4, FKBP8, IGSF9B, TRIT1, ULK3, TBPL1, PAFAH2, EFNA4, SLC5A3, HMCN2, HAPLN2, ALKBH5, KLHDC7A, NHSL3, AGAP1, ZNF652, PHYHIP, THBS3, KIAA0513, DDB1, PRPF19, EPOP, TRPV4, UBA7, STAC3, CACNA1C, ATG9B, MAPRE2, LAMTOR1, PLTP, QSOX2, PGPEP1, DHH, DNTTIP1, GIT2, ZBTB48, CAMKV, SPG11, TNC, ACVR1C, GLIS2, RAB11FIP3, RPH3A, WNK2, MCM6, MYCL, AKNA, PYGL, AKAP17A, SLC25A44, IL13RA2, REG4, PTGS1, PHF13, ELL, MDM4, NPLOC4, ANGPTL4, INCENP, GRK2, ALDH4A1, AMHR2, SOX13, HTRA2, GABRE, EFNA2, KIF23, G6PC1, DRD4, EFNA3, SMARCD1, HMGCS2, WWP2, HHATL, MRPS35, GAREM2, TIE1, DRC9, ADAR, ASTN2, DPH1, NHLRC4, HOXB1, PTPN7, MFGE8, PHF12, MRTO4, EIF4H, BATF, NFKBIZ, FOXA2, RHOBTB2, TUBAL3, TCF21, EWSR1, ACCS, ATP6V0E1, NHSL2, ASB18, PCP4, WDR45, PMEPA1, UROD, ARHGAP32, CAPZB, DLX4, THRA, LRRN2, PTH1R, DAPK3, SGSH, NDUFV1, FKBP1A, TYRO3, TMEM119, IDO2, FOXD3, OTOF, KCNN3, IFRD2, ANKRD24, TP73, TUBGCP2, MRPL24, BCL11A, CDK12, ITSN1, KIAA1755, ITGB1, CHRNA10, CRABP2, SOX9, ARRDC2, ZBTB17, TWIST1, TMEM238, NT5C3A, ECHS1, CYRIA, ACP2, CHRNB2, SLC45A2, NCKAP5L, DCAF1, ILF2, COL2A1, GJD3, MYL3, EREG, LOXL1, PKM, HARS1, NEURL2, PLXNA1, EPHB1, HM13, DUSP23, OSBPL7, STXBP1, HADHA, CLN6, RASAL2, BRICD5, RAB1A, KCNA10, CORO1C, ADRA1A, HLF, NIBAN2, ARHGAP39, SPEG, PLEKHG3, SYT7, PRKCB, CNNM1, GNAT1, TMEM127, PHOSPHO1, MED24, SNAPIN, FGF17, OPN1SW, POMC, CEP131, EEF2, MAP1S, GLOD5, C1QTNF8, MTHFD2L, SAMD12, B9D1, PAX1, KIF5C, COMP, CADM3, HAX1, ATF7, RAMP1, GRIK3, TBX2, SIRT6, ACOT8, SEMA4B, RARA, EIF3K, CTTNBP2NL, DUS3L, SEC24D, TACC2, IGF2BP1, NR2E1, CRYAB, TBX21, NPTN, ZFPM1, CCS, SLC66A1, RETSAT, AGBL2, PEX11G, CHST3, IFT80, RAI1, PPFIA4, PPP1R1B, VPS51, RPL13, ARPC1A, NOTCH2, PLP2, TET1, CAMKMT, SSH1, GABRB3, SAYSD1, FBN3, DIP2C, SYF2, NKX3-1, TTYH2, GBX2, ABCG1, MTX1, CTSE, LMNA, THBD, SPG7, PIAS1, SLC9A1, GPR174, VANGL2, APOBEC4, EFEMP1, APP, HR, MAPK4, TKFC, EGR3, PCBP2, LZTS1, ZNF593, SNAI1, PKNOX1, SLC4A4, UBE2H, ATP8B2, LYPD6B, FOXP4, POLR3D, PGGHG, LOXL3, DBNL, SYAP1, TMEM120A, RPL35A, TLE3, ARHGAP44, SNX21, BAHCC1, CDHR4, ZNF276, GDF15, HPSE2, PCGF1, TAGLN2, BBS9, ATP6V1B2, ASPHD2, MAP2K3, CLIC6, KLHL40, FSCN2, WSCD2, MYO15A, CPLX3, UGT8, OXTR, IFI30, TMIE, DCST1, BMP1, CORO7, ISCU, ADAMTSL2, SH2B3, DQX1, STRA6, IP6K1, GSS, BAZ2B, SMCR8, EXTL3, PDSS2, GSR, PANK4, UBE2F, LRCH4, SART3, SPHK1, LATS2, LMTK1, RAB3A, MERTK, CHD7, CTSA, RNF215, LEKR1, NOL9, KAT7, SPTB, PIK3R2, SYNJ2BP, PSMB4, SEMA7A, RTN4RL1, INTS11, TTI1, NOX5, NOP56, DHX30, MAP3K4, XPR1, DNAI2, PPARD, NEURL1B, LMBR1L, DLGAP4, CUX2, FDXACB1, CSMD2, SLC38A10, ESPL1, CFAP45, SDK1, TIAM1, NAPB, FHIP2B, MUC1, GDE1, TBX3, CCL20, ASMT, ARNT2, TRIM35, FHAD1, TMEM138, ILK, BCORL1, MAPKAPK3, PEAR1, HOXB9, IPMK, ITGA3, RAB6A, R3HCC1, CIAO2B, COXFA4L2, IBA57, ERGIC1, KLHL21, VPS8, NATD1, SLC39A11, TIMM10B, MIDN, ZMAT4, RGS14, BET1L, SP1, CALML4, PDE4B, RHBDF2, CACNA1G, SPRY3, ARSJ, CRYBA4, TMC5, NUP160, DNAJC5, COG1, SETD2, UBA52, RNF152, ARL4C, ZC3H18, HPS4, FASTKD3, STMN4, DCP1B, BCAN, MSI2, KLHDC8A, TCHP, CPNE7, PIANP, NFYC, LIN28A, ANKRD35, TMEM35B, KCNC4, ASIC1, FGF1, HSPB8, CORO2B, IL17C, SEMA5A, DRAXIN, GABARAPL1, NTMT2, TENM3, PITX1, RRP8, KIAA1614, TRIM54, SLC16A6, ARHGAP23, CES2, SSH3, SF3A1, GRAMD1B, PITPNB, NELFB, GJC2, ZNF76, GATA5, CCDC63, TNIK, CHST14, UIMC1, HK3, WNT5B, WDR18, TCF7, ADAM15, AUP1, SHC1, MTCL2, CSRNP3, MAFB, AK2, SELPLG, SLIT1, CABP7, HOXC13, ARPC1B, HSPA12B, FMNL2, DAGLA, IRF4, ARL8A, TRIM9, UBE2Q1, ASXL3, RSPO4, SMAD6, ZMYND11, ITPKB, CACNG3, GATAD2B, GRM7, MYO1C, PITPNM1, PAM16, SCAMP2, SPEN, EPN2, NFASC, DNAAF19, RSL1D1, ASIC3, ALG9, MOB3A, FAM168A, PIK3R3, ANKRD13D, SYNC, STARD8, DMTN, NXPE3, CEP41, EIF3L, P2RX3, TMEM184A, SCARA5, SDK2, PAX6, ALX3, PRR15L, APMAP, GALR3, RIC8A, C1QB, SCD, PAPPA, IFITM5, NUDT8, NPR1, ZSWIM5, TUBA3C, IDH2, FEM1B, CNOT12, FOXO6, SBK1, INSRR, VDR, NCAPH, SEMA6C, SNRPE, CCDC142, PRSS55, POU2F3, KSR2, TFEB, HPS3, CPLANE2, CHMP7, TMPRSS13, ZIC2, CMKLR1, YTHDF2, HIC1, CABP2, PIGC, HS3ST2, CACNG4, NUDT17, STARD3, PBXIP1, INTS3, UBQLN4, TRIM28, FANCA, BCOR, ANP32A, MPV17, MYL2, RRN3, SKAP1, SERBP1, ZC3H11A, CACNA1H, FOXJ2, AZIN2, VPS9D1, HNF1B, MLST8, MAPKAP1, METTL14, MED6, MVD, GLCE, CRYBG2, LMAN2, PPP2CB, PDK2, MRPL10, ERCC6L, HIVEP3, MAPRE3, CREB3L3, CADPS, TSPAN1, YPEL2, NBEAL2, CARD8, RAB11B, SOX7, SLC5A11, INO80B, TMEM132C, PCOLCE, PIEZO1, CHTOP, NID2, INTS9, SH3TC2, RAD54L2, PRDM8, GFRA2, MEF2B, FBLN2, FBXO42, SH3BP4, GAA, PARP6, RND3, EMC7, SNTA1, CCDC25, FAF2, LZTR1, BCAS3, RACK1, SMARCA4, ELFN1, ANKRD17, RCC2, PPARGC1B, CTRC, NKX2-5, NTRK1, DLGAP3, MRPS6, RXFP3, DES, SEMA4A, PML, CIAO2A, NUDT18, PALM, NMT1, CCDC40, TNNC2, BAIAP2, CCDC12, CCDC33, GRID2IP, RAB7B, NSFL1C, FMNL3, NKX2-6, METTL25B, CHURC1, UCN3, KCNK15, CD276, MGAT5B, RASAL1, PTPRS, XPNPEP1, NEDD4L, SLC35B1, RPUSD1, TEPSIN, LBX2, IGSF21, FAAP100, CAD, SEMA3B, ABCB8, MISP, ARID3B, SNX29, AIFM2, NCOR2, ATP8B1, CCDC157, PRPSAP1, PTPDC1, NEUROD2, PIAS4, CCDC88A, FAM171A2, NTNG2, CASP9, SYNPO, FOXC1, USP28, HUNK, UBE2C, ATRAID, CDC42EP4, HAPLN3, GLP1R, B4GALT7, UBL7, SMARCC1, IGSF9, RPL26L1, SMG6, CUX1, GNAI2, PRKAB2, NR2E3, CBX4, PRPF40A, PDAP1, MVK, DENND4B, TLX2, SEZ6, AKR7A2, TAF10, DMRTB1, FLVCR2, TTC31, HDAC6, SDC3, DDB2, TENM4, AGTRAP, SLC45A3, TSC22D3, FRMD3, GNGT2, STRIP1, CHTF18, PEBP4, MARCKSL1, KRTCAP2, NHSL1, UBE3D, CBFA2T2, FRMD4A, SULT4A1, DLX3, KMT2D, ACTG1, TCF7L1, RNPEP, SLC6A9, PCIF1, COL9A2, ZBTB49, EFHD2, CD93, ST14, SOX1, CSPG5, NPTX2, CPTP, NR1D1, TLX1, PHETA1, DAO, SFPQ, PBK, SPATA2L, TRIM8, ANKRD11, TRIM46, ZNF469, WDR54, RHBG, SSTR4, RIPOR1, ECHDC3, YARS1, PTPN23, MRPL35, CASZ1, SSTR5, SCAP, MTG1, NDUFAF8, SAMD4A, PLEKHA6, ANKS3, PLEKHB1, UBAP2L, SHMT1, ANTXR2, GIP, SERINC2, PAAF1, SNX27, XRN2, SNPH, SLC41A3, CASKIN1, SDCBP2, LHFPL6, FAM110D, MPL, GOLT1A, LASP1, LSAMP, CDH23, RHCG, ARFIP2, MN1, MCF2L2, NET1, R3HDML, GRIFIN, NCKAP5, MST1R, WWOX, MAST3, REEP1, UBTF, CAV3, APLNR, DTX1, PYGO2, IL12RB2, TMEM216, VASN, SLC26A11, FNBP4, PAX2, ELP3, DCTN1, MACF1, FBXO16, TMEM39B, USP43, GAS2L1, DEF6, CDH22, MGAT4B, EVI5L, CACNA1B, CDK2AP2, HSPB2, LLGL1, SGIP1, HNF4A, ISG20L2, MOGS, ECSCR, LGR6, CD79A, KCNJ16, MPV17L2, CDT1, OBSCN, FMN1, TCF3, MTMR4, PMVK, PLCD3, KIF18B, PDIK1L, C1QA, ARHGEF2, SGPL1, WDSUB1, TRAF7, PCDH12, STX6, ID1, CHST13, CALN1, MFAP2, ZNF511, ARHGEF10L, CREB3L2, MTCH2, CCDC183, EXTL1, WBP1, CRTC1, STX8, ZNF710, BIN3, TOP2A, PSMG3, CDK10, DPM3, CPZ, MMP11, MDGA2, CDH4, PSMD13, KIF1C, EMC1, IMMT, BCL9, FNDC5, DNAJC5G, EN1, PRPH, PHLDB2, HTR3A, DSCAML1, ANO9, ACKR1, RNF114, KCNQ4, GZF1, HSD17B1, CHMP1A, TNFRSF18, PKD2L1, RRM1, CELF6, STIM1, FXYD6, EPHA2, SCN3B, ARID3A, MDGA1, ITGA11, CCDC86, TGOLN2, AP3B2, RNF44, CMTR1, HOXB2, GRN, VAMP7, LAMTOR2, TENT5B, RBBP4, FLII, MYMK, NRXN1, ASB13, TNRC18, HOXB13, GTPBP3, MKNK2, TNFRSF4, CEP68, ACSS1, FICD, AQP10, ARSG, WHRN, MAP3K12, PCDH1, SSRP1, MLLT6, SLC2A2, UNC5A, ATP5MC2, DLG3, SUCO, TMEM132E, ABI3, DACT1, PAOX, LCT, DPYSL5, TMBIM6, GMDS, UBE4A, CADM1, TXLNG, GFAP, FXYD2, NEK6, FGF18, DYSF, CCP110, SLC44A2, ITGA2B, CNKSR1, TBKBP1, MYBBP1A, INKA1, GLI1, TGM2, PTDSS2, ACOT11, SRGAP1, KXD1, PAX7, RSRC1, KALRN, FLNC, GLTP, SH2B2, DNM3, BEND2, ANGPT4, ARHGAP35, NUAK2, SSTR2, UTP14A, ZMAT5, NUP98, GPKOW, ANKRD54, DENND2D, CCDC42, COL7A1, PIN4, DNAJC28, ZP1, MGLL, TASOR2, MORC2, GSE1, PDE4C, ZC3H6, SLC30A2, CALU, SEZ6L, RPL38, MRPL9, SRRM4, TAS1R3, WDR89, GABRA3, LHX3, ACP6, MAP2K6, ZBTB16

Column: 12864_2020_7329_MOESM24_ESM.xlsx-Sheet1-Additional_file_24_Table_S13_Genes_that_significantly_change_across_time_points_in_liver
Caption: 2256 CpG sites present in the RBC data (Additional file 21; Table S10) and **24**  Additional file 24: Table S13. Genes that significantly change across time points in liver
Genes (118): CEBPB, CALU, POMC, SPINT4, RAP2C, ZBTB1, ACSBG2, PGLYRP2, GRK5, KLF10, HSPA4, FABP3, SSH2, PSPH, BTG2, NFIC, PSAP, RRM1, METTL27, NAA40, SYNDIG1L, PDLIM1, TEPSIN, DCXR, RPTOR, BAMBI, HMBOX1, ITPR1, GAD1, NR1D1, ACAP3, SEMA4B, BAG3, ASB3, CHAC2, RARA, PAOX, SCYL1, PKM, GRB14, PAPLN, MAK16, TMEM132C, SLC39A10, PDE4B, HYAL1, TCN2, CSNK1A1, SLC35E4, CHST2, AOC1, COL16A1, LMNA, PRKCB, BPHL, RTN4RL1, PEX11G, PHACTR2, IL1RAP, RERE, PPID, MINDY1, CSRNP1, NR3C2, YWHAZ, SMCO4, TRIM35, TIFA, CYRIA, FHIP2B, LAMP3, MRPS12, SEMA4A, FASTK, TRAFD1, HK2, ADAMTS3, DQX1, PKIG, CNPY2, MBOAT2, CCN1, CD80, MAP1S, IL2RG, CYTH1, PTEN, PTTG1IP, NRP2, PIGC, DAAM2, FAM234B, MGAT3, DNAH17, FAM78A, CDC42SE1, TESC, CKAP2L, NIPAL4, MALT1, ERLEC1, CBL, MYCL, ATG9B, B3GALT5, CORO1C, HCK, SLC8A1, EMILIN1, VGLL3, LAPTM5, CDH22, RAMP1, GCHFR, NUDT17, TM6SF2, SOX4, IL13RA2

Column: 12864_2020_7329_MOESM23_ESM.xlsx-Sheet1-Additional_file_23_Table_S12_Genes_that_significantly_change_across_time_points_in_ovary
Caption: genes in hypothalamus (Additional file 22; Table S11), 1073 genes in ovary (Additional file **23**)  Additional file 23: Table S12. Genes that significantly change across time points in ovary
Genes (871): CORO7, BLTP2, DHH, SLC22A31, PIGV, SUCO, THBD, TMLHE, NES, TM2D2, ALDH2, CS, RNF166, ANKRD34C, ASH1L, ENDOV, KCNAB2, PAK6, MAT2A, GINS2, RASIP1, PPM1E, NRBP1, CNPY2, RRN3, VPS51, ALPK1, DTX1, SFMBT2, LOXL1, PMEPA1, MACF1, SNIP1, MRPL14, YARS1, PPIG, ARL4C, DDB2, VAV2, NDUFS3, EIF4E1B, TIPE1, NDUFB1, SLC25A42, BAMBI, AUP1, AP1B1, COASY, CEP295, MRPL24, TMEM214, CREB3L1, JAK1, PLEKHM1, SLC12A9, NR1H3, HCRT, GLI1, AGAP3, GPATCH8, LASP1, BCOR, KAT7, C1QTNF6, LRP1, CCNT1, VWA2, FBLN7, PCDH1, SNTB2, APOA1, DLG5, ATF7, CHD4, CASC3, FOXP4, ARHGEF10L, ANKRD11, ZDHHC9, AXIN1, R3HDM2, NUP98, PIWIL2, FKBP9, ARHGAP36, EIF4EBP2, TPMT, ISG20L2, CCDC82, SLC4A1, STIM1, MAPKAPK2, ZNF710, ENTREP3, DUSP26, RPP40, APLNR, RGS6, PDLIM2, ADM, B9D1, CBX4, KIAA0513, NHERF2, THBS3, WDR53, FIGN, DDR2, RBFOX3, PRKAG1, METRN, DDX42, SHROOM3, PREB, KRT18, SARM1, AGRN, CDC42SE1, TBX2, GLIS2, SIK3, DQX1, MPND, MON1A, CACNB3, RIPOR1, TICRR, MPV17, DPEP1, MRPS23, PBK, ARHGEF37, FSD1, ARPP21, PLEKHJ1, OSBP, CCDC88A, PURG, TGFB1, RAB5C, SMO, NOX1, RCAN1, SEMA4B, ARNT, COG8, MYO1D, PPP1R1B, DES, USP24, ADRA2A, IFFO1, STK11, BRD7, CDK5, ASXL2, DCTN1, FECH, PIK3C2B, CCDC15, SLC2A4RG, SORBS2, SMARCD2, SLC30A2, BAHCC1, MND1, ATRAID, CSNK1A1, ITGB1, GPR20, APEX1, CFAP74, FTSJ1, MPZL3, INTS3, CELSR2, MEGF6, RARG, HDAC3, EMILIN1, ERCC6L, ARHGEF17, KIAA1614, SUGP1, FOXO6, DUSP12, SPEN, SDHA, PSMD11, PRIM1, PMP22, THY1, CSTF2, SLC27A3, SCYL1, FLNC, SV2A, KLF8, PPP1R9B, RSPO4, ANAPC5, NPTX1, FLOT2, REEP6, CACNA1H, MYOZ3, IGFBP4, CNN2, ILK, NICN1, SF3A2, ADCK2, SPICE1, PGP, WFDC1, PDK2, NAXE, ENSA, ANAPC1, TMX2, GBA1, CFAP61, UNC93B1, B4GALNT4, COL13A1, HPS4, TSPAN1, DUS3L, NDST1, RETSAT, SDK2, HSD17B7, MYO1F, SLC39A3, XAB2, RCC2, PHPT1, METTL26, MLLT1, PTGS1, PITPNM1, CPLANE2, ANK3, SNRPD3, MST1R, SNAPIN, LAMA5, PCSK7, MTHFD2L, RNF215, SSBP2, CASKIN2, MRPL12, CPSF7, PIP4K2B, PLPPR3, KIF7, SFXN4, TBPL2, ARFIP2, GSTZ1, CD93, CD40, ZNF777, MLX, EIF2S2, LMNA, ESPL1, SLC6A8, RASSF2, TYSND1, ATXN1, PLP2, WDR45, TRPM8, SEMA7A, VASN, NPRL2, TBC1D10A, EIF4B, AMH, SUGP2, ARL2BP, NACAD, CHPF, PCBP2, GHDC, TMEM132A, SH2B3, OBSCN, RBM24, SCRIB, PTPN9, RAB13, SPTY2D1, DHRS13, RAD9A, NOP56, MCM6, EFHC1, STXBP1, COL1A1, TAGLN, DDHD2, CHUK, IL1RAP, SLC4A2, NEMP1, PCYOX1L, ST3GAL2, WWP2, LZTS1, RAB11FIP1, ADGRG1, BRD3, UGT8, ABCA7, KIF23, SLC61A1, AKNA, CCDC142, LAPTM5, ACACB, NUP93, PLXNA2, SYNPO, ARHGAP45, PTCH2, CTSA, HNRNPH1, CHTF18, TMCC2, DAG1, TPD52L2, SLC35D1, MEPCE, UCHL5, TMEM132C, HCN2, MARCKSL1, FASTK, DNAJC12, THAP11, PRKCB, MAMDC4, NAGLU, VPS9D1, NMRK2, IP6K2, GTSF1, SIDT1, CACNB1, ARHGEF2, CRTC1, ATP8B1, USP36, CCNL1, GATA4, GLCE, HSPA12B, TCF7L1, RNF19B, CLK3, TSPAN6, TMEM115, SNPH, GLI2, ARHGEF16, NUDT8, IL13RA2, TRIP4, DLEC1, MAP3K12, XKRX, RARA, TP63, CBARP, FCSK, RBPMS2, ADAMTS5, PHGDH, GABRA3, CNOT12, ZBTB17, SMARCD1, RAI1, ANKRD24, CHTOP, CASP9, NAB2, KANK3, NUDT18, SPOP, CHN2, KCNJ2, ADGRA2, DACT1, MORF4L1, TTYH2, ADCY6, PRR7, TMEM258, LMBR1L, CERS2, UBTF, LZTS2, CORO1C, HOXB3, ZC3H18, PIK3R2, STARD8, SF3B4, CHST14, CCDC33, CDK18, MFAP2, ACTG1, SPR, GRHL2, DIP2B, MYL2, GRPEL2, ROBO4, TAMALIN, EEF2, PTEN, ABHD14A, SH3TC2, AMPD2, STAMBP, FKBP8, NR5A1, PDLIM7, PLXNA1, MAP2K2, SLC9A1, PATL1, SFXN3, TNS2, NCKAP5L, THRAP3, TNRC18, MYDGF, SMAD6, PPIF, MAP4K5, ATF6, DBF4B, MYCL, RPRD2, ATN1, SLC20A1, NF2, SDC3, MIDN, PRICKLE4, SPG11, ARPC5, DAPK3, KIF3C, FBH1, CTTNBP2NL, FBXO42, DBN1, MKNK2, CENPM, SPTB, GGCX, NRP2, PSAP, FBLN2, METTL25B, STMN4, ACSL6, TRIM35, TSPAN9, PARP6, RSL1D1, MXD3, TMEM37, NFIC, UTP14A, TRAF2, HDAC6, VPS4A, NEURL1B, CDC42EP4, OSGEP, TKFC, CAMKK2, PRUNE1, ZNF652, MPEG1, PTTG1IP, MCRIP1, BAG4, FLII, CCDC102A, NOBOX, BAIAP2, ZMYND10, ITGA10, ADRM1, RARRES2, FABP7, DPH1, PHF2, MAX, SLC41A3, FBN3, NPR1, BOLA1, MAST3, TSHZ1, ACP2, FKBP1A, ADAMTS14, ACBD4, NOTCH2, CES2, AHCYL2, WDR77, WNK2, GSE1, FRMD8, PPP4C, TAGLN2, MAP1S, ZNF469, ENTPD7, MYO18A, CCDC69, SP1, IGSF9, CGREF1, ARMC6, KCNH2, SLC39A1, SLC25A14, SERBP1, TRAIP, PRELID1, PCSK6, LHX6, QSOX1, ANKRD17, NFE2L1, SCAP, PSPH, ABCB8, TMEM198, FHIP2B, SETD2, BTC, SMARCA4, ENG, MAN2A2, MINDY1, ZDHHC18, LMTK1, NBEAL2, MTMR11, COPS8, MAPRE3, SLC44A2, YBX3, SLC5A6, COPE, CBL, GNG7, SMAD4, EPHA2, ANK1, HTRA1, S1PR2, GM2A, ATP6V1B2, SCCPDH, ENOX2, SCAF4, PPP1R37, TIMELESS, RAMP1, AMT, CDT1, ARID3A, TNK2, PLEKHA6, MAP7D1, TRIM8, WSB2, FANCA, ATP13A2, PPP1CA, ADAM11, DCHS1, MPV17L2, ARHGAP35, RALGPS1, PHKG1, HSPB1, ADAMTS3, DDA1, NSF, PDLIM4, PTPRS, OBSL1, MRPS7, P2RY6, MOGS, CAMK2D, RALY, G6PD, ASIC3, ARAP3, ITGA3, IGSF21, SNX21, ERBB2, FMOD, MED16, REEP4, SPOCK2, COL7A1, EPHB3, HSPA4, RACK1, ZFPM1, OLFML2B, TCF3, YJU2, TPP1, UTP6, USP43, SIDT2, GDF9, TRIM37, UNC45A, PPFIA4, SHMT2, EVI5L, PDE2A, CD276, EFNA1, PSMD7, CASTOR1, SPAG5, CDK12, ARHGAP44, BAZ2A, ARHGAP23, COL18A1, MEF2D, GALNT5, P3H2, CNTF, RADIL, MDFI, MBNL1, ARHGAP39, FTSJ3, TARS2, WNT10A, ATG9B, HDAC5, YIPF6, TINAGL1, KDR, CSPG4, SIN3A, STUB1, PAN2, RBMX2, SETDB1, DCTN2, CRTC2, ETS1, MERTK, HIC1, SRF, PHACTR4, VGLL3, REG4, CDKN1A, DNMT3A, TNS1, SHISA6, NELL1, MTMR4, ARHGEF9, KANSL2, NCAM1, GPKOW, RAD54L2, SPATA2L, ABLIM3, NUP50, USP39, MMP9, LLGL1, ARF3, NHSL2, RXRA, LACTB, LURAP1, RELL2, JTB, RBM46, STAT6, EMID1, NDUFV1, INHBB, SHMT1, ZNRF1, CAD, ZBTB16, SLCO2B1, PI4KB, RRP8, STRA6, NACC2, LRRN2, GUK1, DNAJC5G, NAA20, IGSF11, SEMA6C, RSPH1, CBFA2T3, LOXL3, FRS3, TCF25, PCSK9, EIF3L, TFRC, STX6, CHGA, NCAPH, RAB11FIP5, FCHSD1, TFAP4, NCOR2, CSRP1, ECE1, NPLOC4, TSFM, LGI3, SLC38A10, MAF1, PIANP, SDCBP2, TTC31, FNBP4, CD99, RASL10B, FXYD6, AFAP1L1, PPL, HSD17B1, FRMD6, TYRO3, PDZD7, OVCA2, TWF2, WNK1, CHMP1A, LIMD1, SHD, ZDHHC5, PHLDA3, ERLIN1, PKNOX2, HGS, THRA, C1QTNF2, FMNL2, ITPR3, ALG13, TMEM98, CDC34, PTPN23, RCCD1, CLU, NCOA3, SLC66A1, SLC6A9, TOP2A, GCC1, ATP5F1B, SNN, ZNF414, TMEM51, TMBIM6, SLC17A9, RPH3AL, PHETA1, DCLRE1A, KMT2D, TRAFD1, NHSL3, NID2, CYTH1, UBL7, TTI2, AAAS, SORBS3, TMEM109, EXTL1, G6PC3, NOTCH1, RNF2, OSBPL7, PSMB4, ARHGAP26, RBPMS, STARD3, CACNA2D2, COL16A1, JMJD8, RHOBTB2, SARS2, FAM171A2, UBE2Z, SIGLEC1, TRIM28, RIC8A, NDUFAF4, ARID1A, UNC13D, GATAD2B, EIF4H, ATP5MC2, FMNL3, GDI2, MRPS35, SMIM24, SPRYD3, R3HDM4, ITGB3, ZMAT4, STX8, FAAP100, CADM1, CHRD, SPEG, ADAM15, STRN3, POGLUT3, PIEZO1, KLHL30, PML, RAMP2, ARL8A, WDR82, BUB3, CTNND2, AMHR2, PEAR1, PDF, TEPSIN, ETV3, CFAP45, MVD, EWSR1, BMP1, ALPL, UBAP2L, SPATA16, DENND4B, MED14, GATAD2A
